Gene lists read by software from the paper's tables and supplementary files (Rummagene). Names were converted to human gene symbols, whatever the organism studied; row order is not kept.

Genes (9): GBP1 CHIT1 VSIG4 CROCC2 STX3 TNFRSF10C EPN3 TSNAX KCNJ15
Column: idr-18-4953.nxml-Table_2-Associated_Gene

Paper: PMC12449867
